Paper: PMC9832827 (part 2 of 2)
Gene lists read by software from the paper's tables and supplementary files (Rummagene). Names were converted to human gene symbols, whatever the organism studied; row order is not kept.

Column: EMMM-15-e16359.nxml--Exposure; EMMM-15-e16359-s002.xls-Dataset_EV11-Study; EMMM-15-e16359-s002.xls-Dataset_EV11-Study_Gene; EMMM-15-e16359-s014.xls-Table_EV12-Unnamed_7; EMMM-15-e16359-s014.xls-Table_EV12-Unnamed_33
Caption: WR evidence for sharing a genetic effect across 13 different outcomes. The APOE pQTL (rs4**2**)  Candidate drugs in clinical stages for pathways identified in Mendelian randomization experimentsApoECD33GRNMMP10SIGLEC9CTCFFLRT2RARRES2CD38GPNMBADAM15CTSS
Genes (12): GRN, CD38, SIGLEC9, FLRT2, RARRES2, GPNMB, APOE, CD33, CTSS, CTSF, ADAM15, MMP10

Column: EMMM-15-e16359.nxml--Target_protein
Genes (11): CD33, GRN, CTCF, RARRES2, ADAM15, SIGLEC9, FLRT2, CTSS, GPNMB, MMP10, CD38

Column: EMMM-15-e16359-s006.xls-Dataset_EV12-Protein; EMMM-15-e16359-s006.xls-Dataset_EV12-Study_Gene; EMMM-15-e16359-s014.xls-Table_EV14-CSF_pQTLs_in_the_GMNC-OSTN_region; EMMM-15-e16359-s014.xls-Table_EV14-Unnamed_1
Caption: CSF trans‐pQTLs. Eight genetic variants had significant trans‐pQTLs (N = 36 in total, Dataset **EV12**)  Dataset EV12  Click here for additional data file
Genes (36): TNFRSF1A, IL18BP, DLK1, TFF3, UNC5C, FLT3LG, CNTN1, CD244, CX3CL1, PRTG, EDA2R, TNFRSF14, ALCAM, TNFRSF1B, CDH6, KLK6, PLAUR, PDGFRA, MSTN, BACE1, NTRK3, SCARB2, CD163, CXCL16, GM2A, EFNA4, DRAXIN, VWC2, PVR, KITLG, TNFRSF12A, PLXNB3, FAS, NRP2, PLXNB1, GPC5

Column: EMMM-15-e16359-s018.xls-Dataset_EV1-Gene; EMMM-15-e16359-s014.xls-Table_EV1-Unnamed_4
Caption: There were 398 proteins in CSF available (Dataset **EV1**)  Dataset EV1  Click here for additional data file
Genes (386): ABHD14B, CD93, IL17RA, CCL19, EPHB6, GSTP1, IL33R, SPP1, RSPO1, CNTN5, HBB, CXCL10, CLEC1B, LDLR, UBE2F, VEGFA, CCL8, PVR, SCARA5, KITLG, TGFA, MMP1, BST2, TREML2, MMP10, LAYN, FLRT2, LIFR, BLMH, GAP43, IL6, LTBR, EIF4EBP1, MAPT, BCAN, CLEC10A, IFNL1, CXCL5, TNFSF14, MME, TNFRSF21, MMP9, SFRP1, SIRPA, SULT1A1, CD38, ACP5, DUSP3, AKT1S1, ACVRL1, KLK6, PI3, IL17A, TFPI, DKK4, RNF31, APOE, PAEP, GPNMB, CHGA, FGF5, IL13, MANF, PRTG, AXIN1, IL5, ALB, PLXNB1, SERPINE1, LAT, TNFRSF11B, EZR, CCL7, THY1, GFRA3, NCAN, SLAMF1, NRGN, CRIPTO, TFRC, SIRT2, CCL11, NRP2, CD244, IL1R1, HAGH, DDR1, IL10RA, MEPE, IL18R1, ANPEP, KLB, CCL2, F11R, IL20, CCL4, LEPR, ILKAP, CRTAM, CXCL1, PRTFDC1, HSPG2, HMOX2, FLT3LG, LXN, FGF2, NMNAT1, DEFB4A, PGLYRP1, SPON1, PON3, ADAM23, CTSS, LTBP3, AARSD1, PECAM1, EDA2R, IGFBP1, CCL24, TNFSF10, VSTM1, GFRA1, CDH17, NOTCH3, FLT1, ATP6V1F, TPPP3, TSLP, TNF, CCL16, ICAM2, SCG2, PLA2G10, CERT1, S100A12, RPS6KB1, CPB1, SMOC2, JAM2, NTRK2, KIRREL2, NGF, TNFRSF12A, SNCG, IFNG, DNER, EPCAM, PRTN3, SYT1, SPOCK1, AZU1, CTSZ, IL15RA, MB, CXCL6, RETN, OSM, UNC5C, CTF1, GGT5, CPA1, PDGFRA, PTPN1, IGFBP2, FKBP5, CDCP1, NBL1, FGF21, DPEP2, FHIT, CST5, KIFBP, ANXA10, CRP, IL33, CLSTN1, SFTPD, CPA2, CCL23, CD274, TNFRSF9, CASP8, DPEP1, PFDN2, CSF2RA, CX3CL1, CTSC, CCL15, LAIR2, PDGFA, ARTN, CXCL16, TUBGCP5, IL23A, RGMB, TNFSF13B, NPTX1, SRP14, ASGR1, LGALS4, IL1A, TNFSF12, CXCL8, PLAUR, CD163, LRPAP1, IL18, IL22RA1, COL1A1, CDH5, IFI30, GDNF, DSG3, IL2RA, KYNU, GM2A, ITGB2, CXCL11, ADA, CD200, IL10, NAAA, EPHB4, ISLR2, IL3RA, CHI3L1, IL1R2, IL2, WWP2, SELE, TNFRSF1B, TNFRSF1A, EREG, MPO, CD300LF, TGFB1, TNFSF11, WFIKKN1, ING1, CD33, PPP3R1, FCAR, CSF1, DRAXIN, CETN2, VEGFD, ECE1, VWF, GDF15, AXL, NPPB, LGALS8, BMP4, CTSD, VGF, MAD1L1, EGFR, CARHSP1, PTS, LIF, SIGLEC1, RGMA, CSF3, IL20RA, SELP, SIGLEC9, SMOC1, FAS, NTRK3, GRN, ALCAM, TIMP4, BACE1, PSG1, CCL13, SNAP25, PMVK, CD5, IL15, CPM, TREM2, NRTN, CNTN1, IL12B, EFNA4, FKBP7, CD63, NEFM, MATN3, MMP3, SCARF2, PCSK9, TBCB, CCL20, IL18BP, IL24, SNCA, CD6, CCL28, NAA10, PHOSPHO1, IL5RA, UBC, PLAT, SMPD1, MSTN, PLXNB3, SCARB2, VCAM1, NDRG1, IL4, ULBP2, LTA, FUT8, IL10RB, CCL3, NRCAM, IL32, EIF4B, GZMA, SAA1, FABP4, NXPH1, CCL27, CEACAM3, MSR1, SCGB3A2, IL6R, FRZB, IMPA1, CDH6, PSME1, CHIT1, MMP2, CXCL9, FCRL2, RARRES2, TNR, CRIP2, DLK1, HGF, CADM3, CD200R1, CDH3, CRADD, FGF23, RBKS, APP, VWC2, NPM1, TNFRSF10C, EPHA10, IL17C, IL7, NEFL, IGFBP7, CDH15, CTSF, GBP2, MDGA1, CASP3, CD302, TNFRSF13C, LGALS3, FGFR2, ADAM15, ADAM22, PLAU, ICAM1, TMPRSS5, TNFRSF14, IL2RB, CCL25, IL16, ADGRB3, AOC1, CSTB, PIGF, ROBO2, CD40, IKZF2, HSP90B1, FGF19, AP2B1, TFF3, CD300C

Column: EMMM-15-e16359-s014.xls-Table_EV7-Unnamed_16
Caption: results for CNS disease hits and pQTL hits are provided in Datasets EV5 and **EV6**  Dataset EV6  Click here for additional data file
Genes (734): GNLY, SHBG, EHHADH, WNT7A, FCER2, CHST15, ADAM11, IL1RAP, YWHAB, FAM3D, NAAA, MED4, DDT, SYNCRIP, AKT2, DEFB119, GSTT2, MDH1, MST1R, SELL, KIR2DL4, IGFL3, GRP, POLR1C, AK1, LPA, DCK, IL1R1, WIF1, LRRC4B, SIGLEC11, APOA1, CKB, FAM177A1, LRP1B, LILRB1, B2M, NDUFAF8, IL3RA, STAT3, IGF1, CD300A, CPA4, NCAM2, CDH7, FMOD, MET, GABBR1, GCKR, MMP7, NEFL, CCR2, CCN5, FUT8, BST1, RSRP1, IL15RA, DLL3, DTX1, ADGRF1, ISG15, ASGR1, AMY2B, FTMT, PSMD7, SERPINA1, CDH5, FGFR3, LGALS3BP, RETN, QSOX2, HBD, ACP7, CLU, IL36R, GP6, RBP1, SECTM1, IL6ST, TLL1, REG1A, BMP10, C2, CTF1, SEMA6C, CLEC3B, PECAM1, CAPNS1, CTSD, SURF1, AKT3, FAS, EVA1B, CCL8, RAB5C, ADGRE5, CD48, FAM209B, DSG1, NSG2, TNF, PNLIPRP2, BCAM, KLK13, SERPINF1, SLC3A2, GZMA, CELA1, GRIA4, MMP9, GCNT2, EPO, CEP57, PCDHB14, GFRAL, CCL17, PTPN1, TMEM59L, CA11, RAD51, RPLP2, TP53I11, AXIN2, MATN3, HP, CTSZ, MYCT1, VARS1, AOC3, KPNA4, TNFRSF13C, MUC1, SPACA7, GDF15, BTNL8, LILRA6, TBCA, PF4V1, CXCL8, OLR1, CD274, SMDT1, GOT1, ADAMTS13, DRAXIN, THSD1, F5, EIF4EBP2, CREBBP, NLGN3, HNF1A, CPE, LRPAP1, CASP2, CRIPTO, CD40, IL10, HAT1, ASAH2, ICAM2, SCARF2, HIF1A, SCG2, IL33R, CX3CL1, CD109, ORM1, C8G, KLK3, YWHAQ, IL18RAP, CCL3L3, IL36A, LGALS3, TEK, MDGA1, PSAPL1, DNAJB2, PPP1R7, HIKESHI, BIRC2, DNAJC15, PGK1, CA2, CD200, CETP, ICAM1, FRZB, RTN4R, LTF, VPS29, XRCC4, PIP, ECRG4, C4A, IRF6, KLK11, BCL2L1, S100A13, ANXA6, FUT3, SIRPA, UBA2, MACO1, AXL, HERC1, TFF3, DDB1, CNTN1, LGALS8, KRT8, IL22RA1, FGF19, GLCE, FST, PCDH15, ULBP2, GPNMB, EPHA4, TRIL, RPS10, DPEP2, CCN6, CD300E, GALNT10, USP5, DNAJB12, NDE1, CCL14, RGS8, CHGA, MMP12, RACGAP1, TGM3, IL16, CTSS, CLEC7A, CDHR5, PMEPA1, PSMD11, CALD1, FGB, ISLR2, COLEC10, SHANK3, CCL7, CDH1, DECR2, REXO2, SULT1E1, IL27RA, SNRPF, PLAT, FURIN, MAPK8, PSD2, CPQ, VCAN, PDZK1IP1, CCL3L1, CXCL16, YWHAE, CD200R1L, DEAF1, DSG2, SFTPD, DEFB129, MYC, ELF5, CTSA, NPPB, LDHA, VDR, HDAC8, LRRC32, GBP6, TPM3, PON1, MSLN, TRAT1, CCL5, PRSS57, EMC4, ACP5, CEL, APBB2, CXADR, CCL13, MUC16, TXNDC11, C3, BMP4, STAR, ARL1, ARL2, CTSL, WFDC13, NRXN3, ULBP3, BPIFA2, CCL15, HGF, SEC13, ALPI, CREB3L4, ADA, TNFSF12, GIP, PLXDC2, UMOD, KLK8, SELP, KIAA0040, NCR1, KATNAL2, CD200R1, PIK3CG, AHSA1, KDR, CAST, CCL4, IGF1R, LTA, COLEC12, FGA, GZMB, KLRC3, USP25, CXCL9, KL, MSN, ADGRF5, APOM, SLC22A16, TNFAIP8, CCL4L1, ID2, B4GALT1, TAPBPL, EPCAM, IL18, GSTT2B, RARRES2, FKBP6, KLK14, FGF23, SFTPC, ALB, CHST12, FAM3B, APOL1, ABO, NPPA, CD6, GDNF, CD70, LILRA3, UTS2, ZNF276, PSME1, CAPN2, PCYOX1, IAPP, APOE, MOCS3, CD209, GPT, NPTX2, IL6R, ARFGAP1, GNAI3, PRELP, SELENOS, ADA2, IL6, KLK12, CD36, PCSK7, CTSF, POMC, HSD17B4, TNFSF14, POFUT2, KERA, CSF2RB, IFNLR1, DPEP1, IFIT2, MIF, ENTPD3, CD38, APOB, MMP1, PLAUR, ENG, VAPB, MCCC2, KIR2DS2, PDE4D, LIFR, CLEC2L, EMC1, PSD, GUCA1A, RGMA, ICAM5, TMPRSS5, CXCL5, CHIT1, MAPKAPK5, CCL22, IL7R, DEFB118, SULT1B1, EVA1C, CD96, INPP5B, PDCD1LG2, GSTT1, TPMT, MBD4, GDI2, SETD2, POMGNT2, F7, TOM1L1, TF, EDDM3B, CCL1, CCDC126, NLGN4X, HSD17B14, GKN2, SCGB1A1, CCL16, ICAM4, ITLN1, RAB39B, SVEP1, LCN10, GREM1, CD300C, L1CAM, DHFR, CXCL1, GAL, CETN2, RIC3, AIMP1, CXCL10, HIBADH, EGFLAM, CD33, BCL2L10, DNAJC11, PDIA5, USP21, GGT1, IL21, CD3E, DCUN1D5, CCL20, GRID2, PTK6, CRK, SIGLEC9, MAPT, CCL23, CCL25, CDK2AP1, CD34, GSTM1, SHISAL2B, CAMK1, CRABP1, NUDT5, NFU1, NOTCH1, SPACA3, ZPBP, JAG1, TPST2, ADAM22, ADAMDEC1, FLRT2, PCDHA4, PROC, RNF43, CPA2, IFNAR1, CUZD1, PSMD9, COLQ, KLK6, LIPN, IL2RA, IGSF9B, ART3, SERPINF2, KIAA2013, LRTM2, TNFRSF1B, ZAP70, SEMA6A, AGER, CLEC11A, CLK2, ANP32A, PLA2G7, P4HB, FAM20A, VAV1, SEMA6B, KLK7, HSPB1, NCR2, MMP10, MAN2B2, FAM163A, ALPL, KRT18, FAM174B, NME1, AZGP1, GOLM2, PPARA, MAN1A2, KLK5, CTSC, PNPLA2, CD244, ADIPOQ, PLA2G2A, EIF2B1, NAB2, GOLM1, CLEC12B, TXNDC15, RAP1GDS1, APP, SGK3, TIE1, KITLG, ATP2A3, GALNT3, CFL1, CRLF1, CDSN, PNLIP, ARSA, C1GALT1C1, LCT, SPAG11B, RFNG, LILRB2, LIPA, ADM, PSMB4, EEF2K, NRP1, GAL3ST2, DNAJC10, MPIG6B, TCN1, ETNK1, SIGLEC7, CCR7, CYP2D6, CKAP2, CHI3L1, F3, B3GNT2, CCL2, FN1, IL12B, CXCL11, XPNPEP2, INPP5E, RALA, ME1, CCL18, EMILIN2, LRP11, PLD3, CYB5R3, DKK2, ORM2, EHBP1, PCDHGA11, TNC, PILRA, PSG5, SELE, PEAR1, TNXB, TNFRSF13B, CRYZL1, KLHL12, FMR1, RELB, PDGFRL, PCDHB10, TNFRSF1A, LILRB5, CCL3, CST8, TPM2, NDUFB4, LAMP2, CCL24, TFPI, TRDMT1, INS, STIM1, COL26A1, JAK3, STX1B, ALDH5A1, CKM, CDCP1, ECM1, CD300LF, PMEL, CRIM1, KLK10, CD4, RAB17, PLAU, KIR2DL5A, RAB14, SUMF1, MS4A1, ARMC5, LPO, HSPA1A, RBKS, CD5, DDR1, OBP2B, ZBTB33, MINPP1, CST3, RRBP1, LAIR2, CCL11, CCL19, CD27, CPM, SCARA5, FGG, HLA-DRB3, ZNRF4, NCR3, SCGB2A1, ATOX1, MIMS1, CHST11, MICB, MYZAP, LGMN, SYT17, HTATIP2, LILRA4, ANXA10, MMP8, RMDN3, IL17RA, TMEM38B, CD163, PTPRC, DNAJB11, ROBO4, FAM20B, MMP3, IL7, CLEC10A, FLT4, VWF, PCDHB4, CXCL6, SELPLG, PTHLH, B3GALT2, IL15, WFIKKN1, LDHB, KMT2C, CD8A, NRBP1, CA4, HBQ1, MAGEA3, CPB1, APOC1, SLAMF7, ALDH16A1, CFB, TNFRSF14, PSME3, LY9, TNNT2, TMEM230, TMCC3, NAPB, CSF3, MYO1B, CRP, MBL2, ACE, COL20A1, AFMID, MICA, LEP, IL18R1, GNS, CCL28, FCER1A, TMEM132A, IL10RB, TOR1AIP1, EFNB2, LRIT3, INSR, CPXM1, CRAT, LRRN1, IL10RA, MSR1, TXNRD1, KIN, LILRA5, TREM2, F8, IFI16

Column: EMMM-15-e16359-s014.xls-Table_EV9-Unnamed_1; EMMM-15-e16359-s016.xls-Dataset_EV8-Unnamed_1
Caption: results for CNS disease hits and pQTL hits are provided in Datasets EV5 and **EV6**  Dataset EV6  Click here for additional data file
Genes (47): LGALS8, CDH15, TNFRSF14, GGT5, CD274, CD300LF, CTSS, EPCAM, CD200R1, ADA, CHI3L1, CHIT1, IL18, IL18R1, SFTPD, CTSD, RSPO1, ADAM15, SNCG, LTA, CCL24, CTSC, CD6, LTBR, CTSF, CTSZ, TFRC, RARRES2, CD38, LAYN, CPM, NPPB, MDGA1, NAAA, CD33, LGALS3, TGFA, TMPRSS5, IFI30, SIRPA, GPNMB, ULBP2, WFIKKN1, CRIPTO, IL6R, RBKS, SELP

Column: EMMM-15-e16359-s014.xls-Table_EV9-Unnamed_11; EMMM-15-e16359-s016.xls-Dataset_EV8-Unnamed_11
Caption: results for CNS disease hits and pQTL hits are provided in Datasets EV5 and **EV6**  Dataset EV6  Click here for additional data file
Genes (42): GGT5, SEMA6C, ZNF276, CDH15, LTBR, YWHAG, CTSC, CIART, GPNMB, IFT172, SELP, CD300LF, RSPO1, FYCO1, MDGA1, LTA, HEATR1, SIRPA, IL33R, EPCAM, CTSF, IL18, CTSD, PIGQ, CHI3L1, CD6, LAYN, ADIRF, TGFA, LGALS3, TMPRSS5, CRIPTO, IFI30, DIXDC1, TFRC, CD274, CHIT1, NPPB, IL6R, ADA, CTSZ, CD200R1

Column: EMMM-15-e16359-s014.xls-Table_EV9-Unnamed_31; EMMM-15-e16359-s016.xls-Dataset_EV8-Unnamed_31
Caption: results for CNS disease hits and pQTL hits are provided in Datasets EV5 and **EV6**  Dataset EV6  Click here for additional data file
Genes (46): WFIKKN1, MDGA1, NUP210L, F5, ADAM15, TGFA, TCF19, ZP3, GPNMB, TMPRSS5, MTHFR, NAAA, RBKS, CD274, IL18, POR, RAB37, ADA, SFTPD, ULBP2, SIRPA, CD33, LGALS8, CD200R1, DNALI1, NELFCD, CHI3L1, CPNE7, CTSS, RARRES2, ZNF276, ATG14, IL18R1, CTSD, LAYN, CTSF, LTBR, TTC34, CD6, EPCAM, CD38, LRRC2, IQCN, CHIT1, CPM, CTSC

Column: EMMM-15-e16359-s014.xls-Table_EV9-Unnamed_32; EMMM-15-e16359-s016.xls-Dataset_EV8-Unnamed_32
Caption: results for CNS disease hits and pQTL hits are provided in Datasets EV5 and **EV6**  Dataset EV6  Click here for additional data file
Genes (44): NELFCD, TTC34, SFTPD, CTSD, RBKS, CTSC, ZP3, CHI3L1, RARRES2, CD38, CD274, ATG14, TCF19, ULBP2, CTSF, POR, IL18R1, IL18, WFIKKN1, MTHFR, CPM, LTBR, LGALS8, DNALI1, LRRC2, RAB37, CD33, ADAM15, ADA, CTSS, EPCAM, GPNMB, NUP210L, CD6, ZNF276, SIRPA, NAAA, MDGA1, IQCN, F5, CPNE7, TMPRSS5, TGFA, LAYN

Column: EMMM-15-e16359-s014.xls-Table_EV13-Unnamed_1; EMMM-15-e16359-s015.xls-Table_EV2-Unnamed_1
Caption: results for CNS disease hits and pQTL hits are provided in Datasets EV5 and **EV6**  Dataset EV6  Click here for additional data file
Genes (7): ADAM15, GRN, CD38, APOE, CD33, GPNMB, MMP10

Column: EMMM-15-e16359-s014.xls-Table_EV16-Comparison_of_CSF_pQTL_effects_with_and_without_adjusting_for_brain_ventricle_volume; EMMM-15-e16359-s009.xls-Dataset_EV14-Unnamed_0
Caption: results for CNS disease hits and pQTL hits are provided in Datasets EV5 and **EV6**  Dataset EV6  Click here for additional data file
Genes (99): CCL15, KITLG, IL33R, CDH6, CDH17, ULBP2, FAS, PSME1, LTBR, IL6, LAIR2, MMP3, TNFRSF13C, GAP43, BACE1, CCL23, CCL2, CTSF, LAYN, WFIKKN1, CCL16, LGALS3, RGMB, IL12A, ADGRB3, ICAM2, CD274, MMP10, GGT5, CRIPTO, CD6, VWC2, TMPRSS5, ADAM15, TNFRSF1A, DKK4, CHI3L1, SIGLEC1, FUT8, GM2A, APOE, SELP, SELE, TNFRSF1B, CD244, RSPO1, CHIT1, CTSS, CCL24, IL1R1, ADAM22, IL16, ACP5, CD33, AP2B1, IL17RA, IL6R, SIRPA, CCL4, CCL8, VEGFA, CPM, RBKS, TNFSF14, LEPR, FCAR, IFI30, CD163, CCL25, LGALS8, CD300LF, SNCG, CHGA, MATN3, IL18R1, TNFRSF12A, LTA, GDF15, CXCL6, CPB1, EPHA10, CX3CL1, IL10RB, CSTB, FGF19, MSR1, NAAA, SIGLEC9, CPA2, CTSC, KLK6, ASAH2, GPNMB, CD300C, PLXNB1, IL12B, EGFR, FLRT2, ACVRL1

Column: EMMM-15-e16359-s014.xls-Table_EV16-Unnamed_1; EMMM-15-e16359-s009.xls-Dataset_EV14-Unnamed_1
Caption: results for CNS disease hits and pQTL hits are provided in Datasets EV5 and **EV6**  Dataset EV6  Click here for additional data file
Genes (104): IL12B, NAAA, ACP5, CRIPTO, VEGFA, TNFSF14, CTSF, AP2B1, CPM, TNFRSF1B, TNFRSF13C, APOE, TPD52L3, CCL24, CD244, SNCG, CCL25, ACVRL1, APP, RBKS, FGF19, CCL8, GGT5, ICAM2, MATN3, CTSS, MMP3, ADAM22, CD300C, ASAH2, TMPRSS5, LAYN, CTSC, UBC, CCL15, PSME1, IL12A, CCL16, CCL2, FCAR, VWC2, SIRPA, ADGRB3, SELE, LAIR2, IL1R1, FLRT2, EGFR, CCL23, GDF15, BACE1, TNFRSF1A, MAPT, WFIKKN1, EPHA10, GAP43, KITLG, SELP, IL16, IL10RB, GPNMB, FAS, CHGA, LTA, SIGLEC1, CPA2, LEPR, LGALS3, GM2A, RSPO1, VCAM1, IFI30, CXCL6, SIGLEC9, IL6, LTBR, CD300LF, CCL4, LGALS8, KLK6, RGMB, IL6R, CX3CL1, CD163, ULBP2, ADAM15, MSR1, CSTB, CHI3L1, CD33, IL17RA, CPB1, PLXNB1, IL33R, MMP10, DKK4, CHIT1, TNFRSF12A, FUT8, CD274, CDH6, CDH17, IL18R1, CD6

Column: EMMM-15-e16359-s014.xls-Table_EV16-Unnamed_4; EMMM-15-e16359-s009.xls-Dataset_EV14-Unnamed_4
Caption: results for CNS disease hits and pQTL hits are provided in Datasets EV5 and **EV6**  Dataset EV6  Click here for additional data file
Genes (78): EPHA10, GGT5, SNCG, IFI30, SENP5, LAYN, DKK4, IL18R1, CD300LF, CD244, FAS, LTBR, ADAM15, MATN3, RSPO3, CPM, IL12B, IL6, CPB1, SIGLEC9, GM2A, CXCL6, CD6, FLRT2, CCL15, ACKR2, MSR1, CPA2, SLC39A11, NAAA, MMP3, IL10RB, TMPRSS5, FUT8, IL33R, RSPO1, ASAH2, CCR2, MAMSTR, GPNMB, RBKS, LGALS8, IL6R, TNFRSF13C, WFIKKN1, CCL4, IL16, SIGLEC1, CTSF, FCAR, CD33, LAIR2, IL17RA, ULBP2, APOE, BACE2, SIRPA, VCAM1, CD274, LTA, CHIT1, MMP10, CCL25, ADGRB3, CCL8, CCL16, ADAM22, CTSC, CTSS, LGALS3, SELP, CCL23, ABO, FGF19, TNFSF14, CRIPTO, CHI3L1, CHGA
